Paper: PMC11190815
Source: Rummagene, which extracts columns of genes from supplementary tables. Genes are given as human symbols even where the study used another organism, and not in the table's order.

Column: ol-28-02-14507.nxml-Table_II-Gene
Genes (36): ADAM17, ALPL, AOPEP, ATXN1, CEP350, CUX1, DPYSL2, FOXO3, FYN, GOLPH3, HNRNPA2B1, INSR, LSM1, MRC2, MYO1D, MYOF, NDEL1, NFATC3, PDIA4, PSMC1, PSMD7, PTPN12, RAI14, RGS3, SAMD4A, SPAG9, SRRM1, TCF7L2, TNC, TPM1, TUBB, UBE4A, USP11, VCL, VDAC1, VGLL4
